Paper: PMC3360162
Gene lists read by software from the paper's tables and supplementary files (Rummagene). Names were converted to human gene symbols, whatever the organism studied; row order is not kept.

Column: fimmu-03-00119.nxml--Receptor
Caption: chemotaxis in mast cells. Some of them, and corresponding receptors, are summarized in Table **1**  Summary table of different mast cell chemoattractants and their receptorsc-KIT (CD117)FCεRIS1PR1, S1PR2EP3DP1, DP2 (CRTh2)BLT1, BLT2CysLT1R, CysLT2RCCR1CCR3CCR4CCR5CCR6CCR7CCR8CXCR1CXCR2CXCR3CXCR4CXCR6CX3CR1TGF-β I and II receptorsAdenosine receptorscC1q-R, gC1q-RC3AR1C5ARPAF-receptor5-HT receptors**TNF-α receptor
Genes (16): C3AR1 C5AR1 CCR1 CCR3 CCR4 CCR5 CCR6 CCR7 CCR8 CX3CR1 CXCR1 CXCR2 CXCR3 CXCR4 CXCR6 PTGER3
